Paper: PMC12648068
Source: Rummagene, which extracts columns of genes from supplementary tables. Genes are given as human symbols even where the study used another organism, and not in the table's order.

Column: table_s1_rraf057.xlsx-Sheet1-id
Genes (273): ABRAXAS1, AEN, ALKBH1, ALKBH2, ALKBH3, APEX1, APEX2, APLF, APTX, ASCC3, ATM, ATR, ATRIP, ATRX, BABAM1, BABAM2, BARD1, BCAS2, BLM, BRCA1, BRCA2, BRCC3, BRIP1, CCNH, CDC25A, CDC25B, CDC25C, CDC5L, CDK7, CETN2, CHAF1A, CHEK1, CHEK2, CLK2, CUL3, CUL4A, CUL5, DCLRE1A, DCLRE1B, DCLRE1C, DDB1, DDB2, DMC1, DNA2, DNTT, DUT, EID3, ELOA, ELOB, ELOC, EME1, EME2, ENDOV, ERCC1, ERCC2, ERCC3, ERCC4, ERCC5, ERCC6, ERCC8, EXO1, EXO5, FAAP100, FAAP20, FAAP24, FAN1, FANCA, FANCB, FANCC, FANCD2, FANCE, FANCF, FANCG, FANCI, FANCL, FANCM, FEN1, GADD45A, GADD45G, GEN1, GTF2H1, GTF2H2, GTF2H3, GTF2H4, GTF2H5, H2AX, HELQ, HERC2, HES1, HFM1, HLTF, HMGB1, HMGB2, HUS1, IDH1, INO80, KAT5, LIG1, LIG3, LIG4, MAD2L2, MBD4, MDC1, MGMT, MLH1, MLH3, MMS19, MNAT1, MORF4L1, MPG, MPLKIP, MRE11, MRPL40, MSH2, MSH3, MSH6, MUS81, MUTYH, NABP2, NBN, NEIL1, NEIL2, NEIL3, NFATC2IP, NHEJ1, NSMCE1, NSMCE2, NSMCE3, NSMCE4A, NTHL1, NUDT1, NUDT15, NUDT18, OGG1, PALB2, PARG, PARP1, PARP2, PARP3, PARP4, PARPBP, PAXIP1, PCNA, PER1, PLK3, PLRG1, PMS1, PMS2, PNKP, POLA1, POLB, POLD1, POLD2, POLD3, POLD4, POLE, POLE2, POLE3, POLE4, POLG, POLH, POLI, POLK, POLL, POLM, POLN, POLQ, PPP4C, PPP4R1, PPP4R2, PPP4R4, PRKDC, PRPF19, PTEN, RAD1, RAD17, RAD18, RAD23A, RAD23B, RAD50, RAD51, RAD51B, RAD51C, RAD51D, RAD52, RAD54B, RAD54L, RAD9A, RAD9B, RBBP8, RBX1, RDM1, RECQL, RECQL4, RECQL5, REV1, REV3L, RFC1, RFC2, RFC3, RFC4, RFC5, RIF1, RMI1, RMI2, RNF168, RNF169, RNF4, RNF8, RNMT, RPA1, RPA2, RPA3, RPA4, RRM1, RRM2, RRM2B, RTEL1, SETMAR, SHPRH, SLX1A, SLX1B, SLX4, SMARCA4, SMARCAD1, SMARCC1, SMC5, SMC6, SMUG1, SOX4, SPO11, SPRTN, SWI5, SWSAP1, TCEA1, TDG, TDP1, TDP2, TELO2, TOP3A, TOP3B, TOPBP1, TP53, TP53BP1, TREX1, TREX2, TTK, TYMS, UBE2A, UBE2B, UBE2N, UBE2T, UBE2V2, UIMC1, UNG, USP1, UVSSA, WDR48, WEE1, WRN, XAB2, XPA, XPC, XRCC1, XRCC2, XRCC3, XRCC4, XRCC5, XRCC6, YWHAB, YWHAE, YWHAG, ZSWIM7

Column: table_s2_rraf057.xlsx-Sheet1-CD83
Genes (27): B2M, BACH2, BTLA, CCL16, CCL17, CCL5, CD1A, CD2, CD4, CD40, CD8A, CLEC4C, CMA1, CXCL10, DDX4, EVI2B, GPR146, HLA-E, IDO1, IFNG, IL12RB2, ITM2C, KLRC1, PDCD1, PMCH, PRF1, VSIR

Column: table_s2_rraf057.xlsx-Sheet1-LAMP3
Genes (25): BANK1, CCL22, CD19, CD1E, CD226, CD274, CD38, CD58, CD68, CXCL13, CXCR3, GZMA, HLA-A, HSD17B11, IFIT1, KLRF1, LAG3, LAIR2, MS4A2, PLAT, SELP, TBX21, TMPRSS6, TPO, VSIR

Column: table_s2_rraf057.xlsx-Sheet1-CCL1
Genes (22): AHR, BLK, CCND1, CD160, CD209, CD27, CD70, CD8B, CLEC5A, CTLA4, CTSC, CXCR5, GZMB, HLA-C, IFIT2, KDM6B, LGALS9, SMAD2, TAP1, TGFBR2, THEMIS2, TPSAB1

Column: table_s2_rraf057.xlsx-Sheet1-Unnamed_5
Genes (18): BTLA, CCL13, CD244, CD28, CXCL10, CXCL2, CXCR6, CYBB, GLYR1, ICOSLG, IFIT3, IL3RA, LAPTM4B, LGMN, MEGF9, PDCD1LG2, STAT4, TNFRSF9

Column: table_s2_rraf057.xlsx-Sheet1-Unnamed_6
Genes (16): CCL14, CD274, CD38, CD40LG, CD79A, CXCL13, FUCA1, GATA3, HLA-DQB1, ICOS, IRF7, MNDA, NECTIN3, PLAUR, SLAMF1, TFRC

Column: table_s2_rraf057.xlsx-Sheet1-Unnamed_7
Genes (17): AIM2, CD79B, CD80, CTLA4, CXCL9, F5, GPNMB, HLA-DQB2, ICOS, IL12RB2, IL26, IRF8, ISG20, NLRP12, RNF145, TGFBR3, TNFSF14

Column: table_s2_rraf057.xlsx-Sheet1-Unnamed_8
Genes (16): FCRL1, GNLY, HAVCR2, HLA-DQA2, HS3ST2, IL11RA, LILRA4, LTA, MMP7, MX1, NETO2, PADI4, PDCD1LG2, SLAMF1, TIGIT, TNFSF15

Column: table_s2_rraf057.xlsx-Sheet1-Unnamed_9
Genes (16): ADAT2, CCL11, CSF2, FCRL3, GZMB, HLA-DQA1, ICAM1, KLRD1, LAG3, LGMN, MX2, PHEX, SELL, TIGIT, TNFRSF18, TNFSF18

Column: table_s2_rraf057.xlsx-Sheet1-Unnamed_10
Genes (15): CD70, CHST2, HLA-A, HVCN1, IFNG, IL4I1, IRF4, LAIR1, MMP9, MX2, PLD4, RSAD2, TNFRSF25, TNFSF4, TRANK1

Column: table_s2_rraf057.xlsx-Sheet1-Unnamed_11
Genes (14): CTLA4, CXCL9, HLA-DMA, IL12A, IL33, PRKCQ, PTCRA, RALGPS2, TIGIT, TM4SF19, TNFRSF4, TNFSF10, TNFSF8, TNFSF9

Column: table_s2_rraf057.xlsx-Sheet1-Unnamed_12
Genes (9): ANXA1, CXCL12, FCRL5, HLA-DOB, ICOSLG, IL12B, NFE2L3, TNFRSF8, TNFSF9

Column: table_s2_rraf057.xlsx-Sheet1-Unnamed_13
Genes (8): CXCL10, HLA-DRB1, IRF1, KIR3DL1, LIMA1, SIRPG, TLR2, TNFRSF9

Column: table_s2_rraf057.xlsx-Sheet1-Unnamed_14
Genes (8): BMPER, CD86, HFE, IL1R2, LPXN, PLA2G2D, PRF1, TNFSF14

Column: table_s2_rraf057.xlsx-Sheet1-Unnamed_15
Genes (7): BMP8A, HLA-B, ICOS, IL2RG, ITGA2, PDCD1, STAT1

Column: table_s2_rraf057.xlsx-Sheet1-Unnamed_16
Genes (7): CCL5, CXCL11, HLA-DRB5, HSDL2, LAIR1, MX1, TBX21

Column: table_s2_rraf057.xlsx-Sheet1-Unnamed_17
Genes (6): HLA-DOA, HMOX1, HTATIP2, IL21R, LCK, TNFRSF8

Column: table_s2_rraf057.xlsx-Sheet1-Unnamed_18
Genes (6): CD276, FKBP1A, HLA-DPB1, IL17B, TNFSF15, TRAF3IP3

Column: table_s2_rraf057.xlsx-Sheet1-Unnamed_19
Genes (6): CD86, HLA-DRA, TIGIT, TIRAP, TNFRSF14, TNFRSF9

Column: table_s2_rraf057.xlsx-Sheet1-Unnamed_20
Genes (5): CCR8, IDO2, IL33, ILF2, MAL

Column: table_s2_rraf057.xlsx-Sheet1-Unnamed_21
Genes (5): CD276, CX3CR1, LILRB1, LTA, PTGES

Column: table_s2_rraf057.xlsx-Sheet1-Unnamed_22
Genes (6): CCR8, CD40, DOK2, HLA-F, SLC35F2, TNFRSF12A

Column: table_s2_rraf057.xlsx-Sheet1-Unnamed_23
Genes (6): CD6, HLA-G, IL21R, SCARB1, TNFRSF4, TNFSF12

Column: table_s2_rraf057.xlsx-Sheet1-Unnamed_24
Genes (6): AHCYL1, CD14, CSF3, HLA-DMB, PAG1, TNFSF14

Column: table_s2_rraf057.xlsx-Sheet1-Unnamed_25
Genes (6): BLNK, HHLA2, HLA-DPA1, LAX1, SOCS2, TNFSF4

Column: table_s2_rraf057.xlsx-Sheet1-Unnamed_26
Genes (5): BMP3, CD244, ETV7, IFIT3, PLEK

Column: table_s2_rraf057.xlsx-Sheet1-Unnamed_27
Genes (5): BCL2L1, CD274, CX3CL1, PIK3CD, RETNLB

Column: table_s2_rraf057.xlsx-Sheet1-Unnamed_28
Genes (5): BMP5, HAVCR2, IFIT2, RRAGB, SLAMF1

Column: table_s2_rraf057.xlsx-Sheet1-Unnamed_29
Genes (5): ACSL4, CD27, CXCR2, ISG15, XCL1

Column: table_s2_rraf057.xlsx-Sheet1-Unnamed_30
Genes (5): BTLA, CHRNA6, GPR171, OAS2, TNFRSF10D

Column: table_s2_rraf057.xlsx-Sheet1-Unnamed_31
Genes (5): BATF, BMP2, LGALS9, REL, XCL2

Column: table_s2_rraf057.xlsx-Sheet1-Unnamed_32
Genes (5): CXCL14, LAX1, OAS3, TBX21, TMIGD2

Column: table_s2_rraf057.xlsx-Sheet1-Unnamed_33
Genes (5): ADPRH, CCL28, CD2, CD28, CD44

Column: table_s2_rraf057.xlsx-Sheet1-Unnamed_34
Genes (5): CD48, CD53, CXCL3, PPARG, TNFRSF4

Column: table_s2_rraf057.xlsx-Sheet1-Unnamed_35
Genes (5): ANKRD10, BMP6, BST2, KLHL6, TNFRSF25

Column: table_s2_rraf057.xlsx-Sheet1-Unnamed_36
Genes (5): CCL21, CD274, CD40LG, OAS1, SLAMF6

Column: table_s2_rraf057.xlsx-Sheet1-Unnamed_37
Genes (5): ADORA2A, CASP1, CD40, CXCL9, NOX1

Column: table_s2_rraf057.xlsx-Sheet1-Unnamed_38
Genes (5): CCL23, LY75, PLA2G2A, SIT1, VTCN1

Column: table_s2_rraf057.xlsx-Sheet1-Unnamed_39
Genes (5): CD160, IFIT1, IL6, NPTN, TNFRSF4

Column: table_s2_rraf057.xlsx-Sheet1-Unnamed_40
Genes (5): CD44, CD79A, IFITM3, SSTR3, TNFRSF18

Column: table_s2_rraf057.xlsx-Sheet1-Unnamed_41
Genes (5): CD247, GRSF1, IL17RD, IL1RN, TNFSF18
